Source: Rummagene, which extracts columns of genes from supplementary tables. Genes are given as human symbols even where the study used another organism, and not in the table's order.

Genes (43): C1QL4, CD276, CD40, CITED1, CKB, CXCR4, DDIT4, DNAJA1, DNAJA2, DNAJB1, DUSP1, EGR1, ENDOD1, EPS15L1, FAM217B, FHDC1, GADD45G, GPATCH4, HPX, HSP90AA1, IER2, IGFBP1, LARP4, LIPG, LPL, MFAP4, MMP9, MOG, MRPL20, NEU3, NKAIN2, NR0B1, PIN4, PSMB7, RNF208, SMARCAD1, TBCB, TCIM, TEX264, TMEM150A, TSPAN7, TTLL12, UMPS
Column: 41598_2023_46608_MOESM2_ESM.xlsx-Liver-Identification_of_Differentially_Expressed_Genes_in_the_Liver_of_White_and_Wild_Varieties
Caption: number of expressed genes, with over 7000 genes in the liver and more than **1**  Supplementary Table 1

Genes (12): ANKRD16, BTNL2, CKMT1B, COPZ1, CRY1, DENND3, ELMOD3, GIMAP2, GLTP, KCNK6, NOD2, OLFML1
Column: 41598_2023_46608_MOESM2_ESM.xlsx-Sheet2-Identification_of_Differentially_Expressed_Genes_in_the_Spleen_of_White_and_Wild_Varieties
Caption: number of expressed genes, with over 7000 genes in the liver and more than **1**  Supplementary Table 1

Paper: PMC10640583
